Gene lists read by software from the paper's tables and supplementary files (Rummagene). Names were converted to human gene symbols, whatever the organism studied; row order is not kept.

Genes (24): ACTB ACTN4 AHNAK CASP14 CPSF7 CSRP1 DDX17 DDX39A DHX9 DPY30 EEF1A1 EEF1D EEF2 EIF5A ENO1 FUBP1 FUBP3 H1-4 H2AC14 H2BC15 H2BC4 H3C1 HDGF HDLBP
Column: 42004_2025_1462_MOESM1_ESM.pdf-0-G4s_Gene_a

Paper: PMC11873050
